Gene lists read by software from the paper's tables and supplementary files (Rummagene). Names were converted to human gene symbols, whatever the organism studied; row order is not kept.

Genes (1863): AAMDC, ABAT, ABCA12, ABCB1, ABCC1, ABCG2, ABLIM2, ACAA1, ACADS, ACAT1, ACKR2, ACKR4, ACOT11, ACOT8, ACOX1, ACOX2, ACOXL, ACP3, ACSF2, ACSL1, ACSL4, ACSM3, ACSS2, ACVR2A, ACY1, ADA, ADA2, ADAM12, ADAM19, ADAM8, ADAM9, ADAMTS12, ADAMTS14, ADAMTS2, ADAMTS4, ADAMTS5, ADAMTS9, ADAMTSL1, ADAP1, ADARB1, ADGRA3, ADGRE1, ADGRE2, ADGRE3, ADGRF1, ADGRF5, ADGRG3, ADGRG5, ADGRG6, ADGRL4, ADH1C, ADIRF, ADM, ADM2, ADORA1, ADORA3, ADPRH, ADPRHL1, ADRA2A, AFAP1L1, AGO2, AGPAT2, AGPAT4, AGT, AGXT, AHCYL2, AIFM3, AIM2, AJUBA, AKAP1, AKAP19, AKAP7, AKIRIN2, AKR1B10, AKR1C2, ALDH1A1, ALDH1A2, ALDH1L2, ALDH3A1, ALKBH7, ALOX15, ALOX5, ALOX5AP, ALPI, ALPK3, ALPL, AMACR, AMN, AMOTL2, ANGPT2, ANGPTL1, ANGPTL2, ANGPTL4, ANK1, ANK3, ANKDD1B, ANKRD22, ANKRD9, ANLN, ANO5, ANPEP, ANXA1, ANXA13, ANXA5, AOC1, AP1M2, AP3S2, APBA1, APBA2, APBB1IP, APCDD1, APH1B, APIP, APLNR, APOBEC1, APOBEC3A, APOBEC3B, APOBEC3G, APOBEC3H, APOL1, APOL2, APOL3, APPL2, AQP11, AQP7, AQP8, AQP9, ARFGAP3, ARHGAP23, ARHGAP25, ARHGAP30, ARHGAP44, ARHGDIB, ARHGEF15, ARID3A, ARID5A, ART3, ASAP1, ASB13, ASPA, ASPG, ASPHD2, ASPM, ASRGL1, ASS1, ATG4D, ATP13A4, ATP23, ATP2C2, ATP5F1D, ATP6V1E2, AUNIP, AUTS2, AVPI1, AZGP1, B3GALT1, B3GNT7, B3GNT8, B9D1, BACE2, BAD, BAIAP2L2, BAMBI, BASP1, BATF, BATF2, BATF3, BCAT2, BCL2A1, BCL3, BCL6, BCL6B, BDH1, BEAN1, BEST2, BEST4, BEX1, BGN, BHLHA15, BHLHE22, BHLHE40, BICD1, BIRC3, BLCAP, BLVRA, BMAL2, BMP3, BNIP3, BNIP5, BRINP3, BTK, BTN3A1, BTN3A3, BTNL3, BTNL8, BUB1, C11orf52, C11orf86, C17orf107, C19orf33, C19orf38, C1R, C1S, C1orf210, C1orf216, C1orf226, C1orf53, C1orf54, C2, C2CD4A, C2CD4B, C2orf72, C4A, C4B, C4BPA, C4BPB, C5AR1, C6orf136, C8orf33, C9orf152, CA1, CA12, CA2, CA7, CA9, CACNA1A, CACNA2D2, CADM1, CALCRL, CALHM6, CALU, CAMK1D, CAMK2N1, CAPN13, CAPN9, CARD16, CARD6, CARHSP1, CASP1, CASP10, CASP4, CASP5, CASS4, CATSPERB, CATSPERG, CBLC, CBLN2, CBR3, CBX2, CCDC3, CCDC69, CCDC71L, CCDC88B, CCL11, CCL13, CCL15, CCL17, CCL18, CCL2, CCL20, CCL22, CCL24, CCL3, CCL4, CCN4, CCNJL, CCNO, CCR1, CCR10, CCR2, CCR3, CCR5, CD180, CD1B, CD2, CD226, CD27, CD274, CD28, CD300A, CD300C, CD300E, CD300LB, CD300LF, CD34, CD38, CD3D, CD40, CD44, CD53, CD55, CD68, CD70, CD74, CD79A, CD80, CD82, CD86, CD9, CD93, CDC14A, CDC25B, CDC42EP2, CDC6, CDCA2, CDH11, CDH3, CDH5, CDHR1, CDHR3, CDHR5, CDK20, CDKN2B, CDR2L, CDX1, CDX2, CDYL2, CEACAM21, CEACAM3, CEACAM4, CEACAM6, CEBPB, CELF3, CEMIP, CENPA, CEP112, CEP128, CEP19, CEP55, CERCAM, CES2, CETP, CFB, CFC1, CFDP1, CFI, CFP, CFTR, CGAS, CHAC1, CHAD, CHCHD10, CHDH, CHGA, CHGB, CHI3L1, CHI3L2, CHN2, CHODL, CHP2, CHPF, CHPT1, CHRDL2, CHRM3, CHRNA7, CHST11, CHST12, CHST15, CHST2, CHST3, CHST6, CHSY1, CIBAR2, CIITA, CIMAP1B, CIP2A, CIPC, CISD3, CKB, CKLF, CLC, CLCN2, CLCN4, CLDN1, CLDN14, CLDN2, CLDN23, CLDN3, CLDN8, CLEC12A, CLEC14A, CLEC1A, CLEC4A, CLEC4D, CLEC4E, CLEC5A, CLEC7A, CLYBL, CMBL, CMKLR1, CMTM2, CMTM4, CMTM7, CNFN, CNGA1, CNKSR3, CNN2, CNNM2, CNNM4, CNTN3, CNTNAP2, COBL, COL12A1, COL18A1, COL1A1, COL1A2, COL23A1, COL4A1, COL4A2, COL5A2, COL5A3, COL6A3, COL7A1, CORO1A, COX4I1, COX4I2, COX5B, COX6C, COXFA4L2, CPA6, CPNE5, CPT1A, CPT2, CPXM1, CPZ, CR1, CRABP2, CREB3L2, CRELD2, CRIP1, CRIP2, CRTAM, CRYBA2, CRYBG2, CSF2, CSF2RB, CSF3, CSF3R, CSGALNACT1, CSGALNACT2, CSRP2, CST3, CST7, CSTA, CTDSPL, CTH, CTHRC1, CTLA4, CTSB, CTSC, CTSH, CTSK, CTSL, CTSV, CTXN1, CWH43, CXCL1, CXCL10, CXCL11, CXCL17, CXCL2, CXCL3, CXCL5, CXCL6, CXCL8, CXCL9, CXCR1, CXCR2, CXCR3, CXCR6, CYBB, CYP27A1, CYP27B1, CYP2B6, CYP2J2, CYP2S1, CYP4F12, CYP4X1, CYP7B1, CYRIA, CYSLTR2, CYTH4, CYTIP, CYYR1, DAPP1, DDAH2, DDC, DDIAS, DEFA5, DEFA6, DEFB1, DEFB4A, DEFB4B, DEGS2, DEPDC7, DERL3, DHRS11, DHRS4L2, DHRS9, DIAPH3, DIPK2B, DLGAP5, DLL4, DMBT1, DNAI4, DNAJB9, DNAJC5B, DNM3, DOC2B, DOCK4, DOCK8, DOK2, DOK3, DPEP1, DPP10, DPP4, DPY19L1, DRAM1, DRC10, DSG3, DTX4, DUOX2, DUOXA1, DUOXA2, DUSP10, DUSP14, DUSP4, DUSP5, DUSP7, DYRK3, DYSF, EAF2, EBI3, ECH1, ECI1, ECSCR, ECT2, EDEM1, EDIL3, EDN3, EDNRA, EFCAB5, EFNA1, EGFL6, EHD3, EID3, EIF4EBP3, ELK3, ELL2, ELL3, ELMO1, ELMO3, ELOVL5, ENDOD1, ENG, ENKUR, ENPP2, ENTPD1, ENTPD2, ENTPD3, ENTPD5, ENTPD8, ENTREP2, EPB41L4B, EPHX1, EPHX2, EPHX3, EPN3, EPOP, EPSTI1, ERBB2, ERBB3, ERCC6L, ERFE, ERG, ERICH5, ERLN, ERO1A, ERP27, ERRFI1, ESPN, ESRP1, ETFDH, ETHE1, ETV7, EVA1A, EVI2B, EXPH5, F2R, F2RL2, F3, FABP1, FADS1, FADS2, FAIM2, FAM151A, FAM161B, FAM162A, FAM167B, FAM20A, FAM25G, FAM3B, FAM47E, FAM47E-STBD1, FAP, FASLG, FAXDC2, FBXO16, FBXO6, FCAR, FCER1A, FCER1G, FCGR1A, FCGR2A, FCGR3A, FCGR3B, FCGRT, FCHSD2, FCN1, FCN3, FCRL5, FEV, FEZ1, FFAR2, FGD2, FGF10, FGFR2, FGFR3, FGR, FHL2, FHL3, FHL5, FIBIN, FICD, FILIP1L, FJX1, FKBP11, FLI1, FMNL1, FMO3, FMO5, FNDC3B, FNDC4, FOSL1, FOXD2, FOXP3, FOXQ1, FOXS1, FPR1, FPR2, FRMD1, FRZB, FSCN1, FSIP1, FSTL1, FTH1, FUT8, FXYD1, FXYD3, FYB1, FZD5, G0S2, GABRP, GAL, GAL3ST1, GAL3ST4, GALNT12, GALNT14, GALNT2, GAREM2, GATA6, GBP1, GBP2, GBP4, GBP5, GCG, GCNT2, GDF15, GDPD2, GFPT2, GFRA3, GGT6, GHR, GIMAP1-GIMAP5, GIMAP2, GIMAP4, GIMAP6, GIMAP7, GIMAP8, GIPC1, GIPC2, GJA4, GJA5, GJB1, GJC1, GK, GLB1L2, GLCCI1, GLDN, GLOD5, GLP2R, GLRA2, GLRX, GLT1D1, GLTP, GLYATL1, GMFG, GMPR, GNA15, GNG13, GNG4, GNGT2, GNLY, GOLT1A, GP2, GPA33, GPD1L, GPR132, GPR141, GPR160, GPR176, GPR25, GPR39, GPR4, GPR65, GPR84, GPR85, GPRC5B, GPRIN1, GPRIN2, GPSM3, GPT2, GPX7, GPX8, GREM1, GRHL1, GRHL3, GRIN3A, GRINA, GRK3, GRK5, GRM8, GRTP1, GSTA1, GSTO2, GUCA2A, GUCA2B, GUCY1A1, GUCY1B1, GUCY2C, GZMB, GZMH, H2AC8, H3C10, HAPLN3, HAVCR1, HCAR2, HCAR3, HCK, HCLS1, HEG1, HELZ2, HEPACAM2, HES1, HES2, HGF, HIF1A, HIGD1A, HK2, HK3, HKDC1, HLA-DMA, HLA-DRA, HLA-F, HLX, HM13, HMGA2, HMGCS2, HNF1A, HNF1B, HNF4A, HOPX, HOXA13, HOXB13, HOXD1, HP, HPCA, HPDL, HPSE, HRH2, HSBP1L1, HSD11B1, HSD11B2, HSD17B2, HSPA13, HSPA5, HSPA6, HTRA3, HYOU1, ICAM1, ICOS, IDO1, IFFO2, IFI16, IFI30, IFI6, IFIT3, IFITM1, IFITM2, IFITM3, IFNAR2, IFNG, IGDCC4, IGF2BP2, IGF2BP3, IGFBP5, IGFBP7, IGFLR1, IGLL5, IGSF6, IGSF8, IGSF9, IHH, IKBIP, IL11, IL12RB1, IL12RB2, IL13RA2, IL15RA, IL17A, IL17D, IL18R1, IL18RAP, IL19, IL1A, IL1B, IL1R1, IL1R2, IL1RN, IL21, IL21R, IL22, IL23A, IL26, IL27RA, IL2RA, IL2RB, IL33, IL33R, IL4I1, IL5RA, IL6, ILDR1, IMPA2, IMPDH1, INAVA, INHBA, INHBB, INPP5J, INSC, INSIG1, INSM1, IRAK2, IRAK3, IRF1, IRF4, IRF9, ISG15, ISG20, ISX, ITGA11, ITGA2, ITGA5, ITGA8, ITGAX, ITGB2, ITLN2, ITPKA, ITPRID1, ITPRIPL1, JAK2, JAK3, JCAD, JCHAIN, JSRP1, KBTBD11, KCNA3, KCND3, KCNG1, KCNJ10, KCNJ15, KCNJ8, KCNK5, KCNN3, KCP, KDELR3, KDR, KIF14, KIF18A, KIF20A, KIF21B, KIF26A, KIF5C, KIFC3, KIT, KLF4, KLF5, KLHDC7B, KLHL13, KLHL29, KLHL5, KLK1, KLK10, KLK11, KLK12, KLK15, KLK3, KLK4, KMO, KRT17, KRT6A, KRT6B, KRT7, KRT80, KRTAP13-2, KRTCAP3, KYNU, L1TD1, LAG3, LAIR2, LAMA1, LAMC2, LAMP3, LAMP5, LAMTOR4, LAP3, LATS2, LAX1, LAYN, LBH, LCN15, LCN2, LCP1, LCP2, LDB2, LDHD, LDLRAD3, LEAP2, LFNG, LGALS2, LGALS4, LGI2, LGR6, LHFPL6, LHX6, LILRA1, LILRA2, LILRA5, LILRA6, LILRB1, LILRB2, LILRB3, LILRB4, LIMK1, LIN7A, LIPG, LIPM, LMCD1, LMO2, LOXL2, LPAR3, LPCAT1, LPGAT1, LPIN1, LPL, LRG1, LRP8, LRRC19, LRRC25, LRRC31, LRRC32, LRRC75A, LRRC8C, LRRK2, LRRN2, LSAMP, LST1, LTBP2, LTK, LUM, LY6D, LY6E, LY96, LYN, LYPD1, LYPD5, LYPD8, LYZ, MAB21L4, MACROD1, MAD2L2, MADCAM1, MAGIX, MANF, MAOA, MAP3K8, MAP9, MAPK11, MARVELD3, MAST2, MATCAP2, MATN2, MB, MCAM, MCEMP1, MCOLN2, MCRIP2, MCTP1, MCUB, MDFI, ME1, MEDAG, MEFV, MEI1, MEOX1, MEP1A, MESP1, MFAP2, MFSD2A, MGAT4B, MGP, MIER3, MIXL1, MLC1, MLF1, MLKL, MME, MMEL1, MMP1, MMP10, MMP12, MMP14, MMP19, MMP25, MMP28, MMP3, MMP7, MMP9, MMRN1, MNDA, MNX1, MOCS1, MOGAT2, MPND, MPST, MR1, MRAP2, MRAS, MS4A12, MS4A8, MSC, MSN, MT-CO1, MT-CO3, MT-ND3, MT1A, MT1E, MT1F, MT1G, MT1H, MT1M, MT1X, MT3, MTCL1, MTHFD1L, MTHFD2, MUC5AC, MUC5B, MX2, MXRA5, MYBL2, MYBPC1, MYEOV, MYO1A, MYO1B, MYO1D, MYO1F, MYZAP, MZB1, NAAA, NAALADL1, NABP1, NAGS, NAMPT, NAT2, NBPF1, NCBP2AS2, NCF1, NCF2, NCKAP1L, NCOA7, NDRG2, NDUFB9, NEDD4L, NEU4, NEURL1, NEURL1B, NEUROD1, NFAM1, NFATC1, NFE2, NFKBIZ, NGEF, NHEJ1, NHSL1, NIBAN1, NID1, NIPAL1, NKG7, NLRC4, NMNAT3, NMT2, NNMT, NOD2, NOS2, NOTCH3, NPY, NPY1R, NR1I2, NR2F1, NR5A2, NR6A1, NRARP, NRG4, NRROS, NT5DC2, NTRK2, NUCB2, NUDT6, NUGGC, NUP210, NUPR2, NXPE3, NXPE4, OAF, OAS2, OAS3, OGN, OLFM2, OLFM4, OLFML2B, OLR1, OPHN1, OPLAH, ORAI2, OSBPL3, OSCAR, OSM, OSMR, OSR1, OTOP2, OTUB2, OVOL1, OVOL2, P2RY1, P2RY13, P2RY6, P2RY8, PACC1, PADI2, PADI4, PALM2AKAP2, PALMD, PANX1, PAQR5, PARP14, PARP9, PARVB, PBLD, PCBP3, PCCA, PCDH17, PCED1B, PCK1, PCK2, PCNX1, PCOLCE, PCSK1N, PCSK9, PDCD1, PDCD1LG2, PDCD4, PDE4B, PDIA4, PDK1, PDK2, PDPN, PDXP, PDZK1, PDZK1IP1, PEA15, PECAM1, PERM1, PEX11A, PEX26, PF4, PFKFB3, PGAP3, PGF, PGLYRP1, PGM3, PHGDH, PHGR1, PHLDA1, PHLPP2, PHOSPHO1, PHTF1, PHYH, PI3, PIERCE1, PIF1, PIGZ, PIK3AP1, PIK3CD, PIK3R3, PIK3R5, PIM2, PIM3, PITPNC1, PIWIL2, PKDCC, PKHD1L1, PKIB, PLA1A, PLA2G10, PLA2G12B, PLA2G2A, PLA2G3, PLA2G7, PLA2R1, PLAU, PLAUR, PLCD1, PLCD3, PLCE1, PLCG2, PLEK, PLEKHF1, PLEKHG2, PLEKHG3, PLEKHG6, PLEKHJ1, PLEKHN1, PLEKHO1, PLEKHO2, PLEKHS1, PLLP, PLN, PLXNA1, PLXNA2, PMAIP1, PMEPA1, PML, PMM1, PNKD, PNOC, PON3, POU2AF1, PPARG, PPARGC1A, PPARGC1B, PPBP, PPFIA3, PPP1R16B, PPP1R18, PPP1R1B, PPP1R36, PPP2R3A, PRAC1, PRAC2, PRAG1, PRAP1, PRDM1, PRDX4, PRDX6, PRF1, PRKCB, PRLR, PROC, PROK2, PROS1, PRR15, PRR16, PRRX1, PRRX2, PRSS2, PRSS22, PRSS3, PRSS36, PSAT1, PSMB9, PSTPIP2, PTAFR, PTGDR, PTGDS, PTGER1, PTGES, PTGFR, PTGIR, PTGS2, PTP4A3, PTPN7, PTPRC, PTPRF, PTPRN, PWWP2B, PXDN, PXMP2, PYCR1, PYHIN1, PYY, QTRT1, RAB17, RAB29, RAB31, RAB38, RAB39B, RAB3B, RAB40B, RAB8B, RAC2, RAMP2, RAMP3, RAP1GAP, RAPGEFL1, RASA4B, RASD1, RASGEF1B, RASGRP1, RASGRP4, RASSF10, RASSF5, RAVER2, RBBP8NL, RBM24, RBP2, RBP4, RBPMS, RDH5, REG1A, REG1B, REG3A, REG4, RELT, REP15, RETSAT, RFLNA, RFLNB, RGCC, RGL4, RGMB, RGS16, RGS18, RGS19, RGS5, RHBDF2, RHEBL1, RHOH, RHOQ, RHOU, RILPL2, RIMKLA, RIMS3, RIPK2, RIPK4, RIPOR2, RIPOR3, RMDN2, RNASE1, RNASE2, RND1, RNF128, RNF145, RNF152, RNF183, RNF213, RNF223, RNF24, ROBO1, ROBO4, ROR2, RORC, RPL10L, RPS6KA2, RPS6KA6, RRM2, RTEL1, RUFY4, RUMY2, RUNDC3B, RUNX3, RXFP4, S100A11, S100A12, S100A2, S100A3, S100A7, S100A8, S100A9, S1PR1, S1PR4, SAA1, SAA2, SAA2-SAA4, SAA4, SACK1A, SACK1D, SACS, SAMD13, SAMD14, SAMD9L, SAMHD1, SAMSN1, SASH3, SATB2, SBNO2, SCAP, SCARA3, SCD, SCG2, SCG5, SCGB2A1, SCGN, SCIMP, SCIN, SCN9A, SCNN1B, SCTR, SCUBE2, SDF2L1, SEC11C, SEC14L1, SEC14L2, SEC24A, SEC24D, SELE, SELENBP1, SELENOW, SELL, SELP, SELPLG, SEMA3D, SEMA4A, SEMA4D, SEMA4G, SEMA5A, SEMA6A, SEMA7A, SERF1B, SERINC2, SERPINA1, SERPINA3, SERPINB3, SERPINB4, SERPINB5, SERPINB7, SERPINB8, SERPINB9, SERPINE1, SERPINF2, SERPING1, SERPINI1, SETD9, SFMBT2, SFRP2, SGIP1, SGK2, SGMS1, SGSM1, SH2B2, SH2D1A, SH2D2A, SH2D3C, SH3BGRL2, SH3BP5, SH3RF3, SHCBP1, SHD, SHH, SHROOM2, SI, SIAE, SIGLEC10, SIGLEC14, SIGLEC5, SIGLEC7, SIGLEC9, SIRPA, SIRPB1, SIRPB2, SIRPG, SKIL, SLA, SLAMF1, SLAMF6, SLAMF7, SLAMF8, SLC11A1, SLC13A2, SLC16A1, SLC16A14, SLC16A9, SLC17A4, SLC19A3, SLC1A3, SLC1A4, SLC20A2, SLC22A23, SLC22A4, SLC22A5, SLC25A23, SLC25A34, SLC25A37, SLC26A2, SLC26A3, SLC26A4, SLC27A4, SLC28A3, SLC29A4, SLC2A10, SLC2A3, SLC2A5, SLC2A6, SLC30A10, SLC30A4, SLC35G1, SLC36A1, SLC37A2, SLC38A5, SLC39A5, SLC3A1, SLC41A1, SLC44A3, SLC46A1, SLC4A11, SLC4A4, SLC51B, SLC5A1, SLC60A1, SLC6A14, SLC6A19, SLC6A20, SLC6A6, SLC7A1, SLC7A11, SLC7A4, SLC7A5, SLC9A2, SLC9A7, SLC9B2, SLCO1B3, SLCO4A1, SLFN5, SMIM22, SMOX, SMPDL3B, SNAI1, SNCAIP, SNORC, SNPH, SNX10, SNX20, SNX30, SOCS1, SOCS3, SOD2, SORBS3, SORD, SOWAHA, SOX18, SP140, SPAG4, SPARC, SPCS3, SPDEF, SPHK1, SPI1, SPINK4, SPINT1, SPMIP4, SPMIP6, SPNS2, SPOCD1, SPOCK2, SPON1, SPON2, SPP1, SPR, SPRR1A, SPRR1B, SPRR2A, SPRR3, SQLE, SRD5A3, SRGN, SRI, SRPX2, SSR4, SST, SSTR1, ST3GAL1, ST3GAL2, ST3GAL5, ST6GAL2, ST6GALNAC6, ST8SIA4, STAP2, STARD10, STARD4, STAT1, STAT3, STAT4, STC1, STEAP4, STIMATE, STING1, STMN3, STMND1, STOM, STRADB, STRIP2, STS, STUM, STX11, SUCLG1, SUCLG2, SUCNR1, SUGCT, SULF1, SULT1A1, SULT1A2, SYBU, SYNE2, SYP, SYT11, SYT13, SYT17, SYT7, SYTL2, SYTL3, TACSTD2, TAFA5, TAGAP, TAP1, TAP2, TAS1R3, TBX21, TBXAS1, TCEA3, TCN1, TDO2, TDP2, TEAD4, TEF, TEK, TENM4, TENT5C, TESC, TESK2, TEX11, TFCP2L1, TFEC, TG, TGFB2, TGFBI, TGM2, THBD, THEMIS2, THRB, THSD4, THY1, TIE1, TIFA, TIFAB, TIGIT, TIMP1, TINAG, TIPE3, TLCD4, TLDC2, TLE2, TLN2, TLR1, TLR2, TLR8, TM4SF1, TM4SF18, TM4SF5, TM6SF2, TMC4, TMC5, TMCC3, TMED6, TMEM106A, TMEM108, TMEM132A, TMEM141, TMEM156, TMEM158, TMEM163, TMEM165, TMEM171, TMEM212, TMEM220, TMEM236, TMEM253, TMEM255B, TMEM38A, TMEM38B, TMEM63C, TMEM71, TMEM72, TMEM82, TMEM92, TMEM98, TMIGD1, TMPRSS13, TMPRSS3, TMPRSS4, TMT1B, TMTC1, TNC, TNF, TNFAIP2, TNFAIP6, TNFAIP8, TNFRSF10C, TNFRSF12A, TNFRSF17, TNFRSF18, TNFRSF1B, TNFRSF4, TNFRSF6B, TNFRSF9, TNFSF13B, TNFSF15, TNFSF8, TNFSF9, TNIP3, TNNC1, TNNC2, TOGARAM2, TPH1, TPK1, TPM4, TPRG1L, TPSG1, TPST2, TRABD2A, TRAF1, TRAFD1, TRAM2, TRAPPC6A, TREH, TREM1, TREML2, TRIB2, TRIB3, TRIM15, TRIM22, TRIM29, TRIM36, TRIM40, TRIM69, TRPM6, TSHR, TSPAN18, TSPAN7, TSPO2, TST, TSTD1, TTC9, TTLL6, TTR, TTYH3, TUBAL3, TUBB3, TWIST1, TXNDC15, TXNDC5, TXNIP, TYMP, TYRP1, UBASH3B, UBD, UBE2L6, UBTD1, UCN3, UCP2, UGDH, UGT1A1, UGT1A10, UGT1A8, UGT2A3, UGT2B7, UNC13D, UNC5CL, USH1C, USP18, USP30, VAMP5, VANGL2, VASN, VCAM1, VDR, VEGFC, VIL1, VILL, VIPR1, VLDLR, VMO1, VNN1, VNN2, VSIG1, VSIG10, VSIG2, VSNL1, VSTM1, VSTM2A, VWA1, VWF, WARS1, WAS, WFDC2, WIPF1, WNK4, WNT5A, WSCD1, XBP1, XDH, XK, XKR9, ZBED2, ZBP1, ZBTB32, ZBTB7C, ZC3H12A, ZDHHC23, ZG16, ZG16B, ZNF219, ZNF350, ZNF385D, ZNF57, ZNF575, ZNF613, ZNF69, ZNF703, ZNF704, ZNF844, ZNF91, ZNRF3, ZSWIM5
Column: 41467_2018_7841_MOESM4_ESM.xlsx-RISK_UC_DE_GSEA-RISK_1882_differentially_expressed_genes_between_UC_and_Ctl_that_overlap_with_PROTECT
Caption: We defined a core rectal UC gene expression signature composed of 5296 genes (Fig. **1**)  Supplementary Data 1

Genes (1121): ABCA12, ABCC1, ABCC9, ACADS, ACAT1, ACCS, ACKR4, ACOT11, ACOT13, ACSF2, ACSL1, ACSL4, ACTA2, ACVR1, ADA, ADAM12, ADAM19, ADAM8, ADAMTS12, ADAMTS14, ADAMTS4, ADAMTS5, ADAMTS7, ADAMTS8, ADAMTS9, ADCY4, ADD3, ADGRA3, ADGRE1, ADGRE2, ADGRE3, ADGRF1, ADGRF5, ADGRG3, ADGRG5, ADGRL4, ADH1C, ADPRH, AEBP1, AFG3L2, AGFG2, AGPAT4, AGT, AHR, AKR1B10, ALDH1A2, ALDH1A3, ALOX5, ALOX5AP, ALPK2, ALPK3, ALPL, AMOTL1, ANGPT2, ANGPTL2, ANK1, ANKMY2, ANKRD44, ANOS1, ANXA1, ANXA6, AOPEP, APBA2, APBB1IP, APLNR, APOBEC3H, APOL1, AQP7, AQP9, ARFGAP3, ARHGAP25, ARHGAP29, ARHGAP30, ARHGAP44, ARHGAP9, ARHGDIB, ARHGEF17, ARID5A, ARL10, ARL4C, ARMCX2, ART3, ASAP1, ASPN, ASRGL1, ASS1, ATP11A, ATP8B2, AZGP1, BACE2, BANK1, BASP1, BATF, BATF3, BCAT2, BCL2A1, BCL3, BCL6, BEAN1, BEST2, BGN, BHLHE40, BICC1, BICD1, BIRC3, BLVRA, BMAL2, BMP3, BNC2, BNIP3, BOC, BSG, BTK, BTN2A2, BTN3A1, BTN3A3, C11orf21, C11orf96, C17orf107, C1orf216, C1orf54, C2, C2CD4A, C2CD4B, C3, C4A, C4B, C4BPA, C4BPB, C5AR1, C6orf136, C9orf152, CA12, CA2, CACNA1C, CACNA1H, CALCRL, CALHM6, CAMK2N1, CAPN12, CAPN13, CARD11, CARD14, CASP1, CASP10, CASP5, CASS4, CATSPERB, CCDC102A, CCDC136, CCDC3, CCDC69, CCDC88B, CCL11, CCL20, CCN1, CCN2, CCN4, CCR1, CCR3, CCR4, CCR7, CD180, CD19, CD22, CD247, CD248, CD27, CD274, CD300E, CD37, CD38, CD3D, CD40, CD44, CD5, CD53, CD55, CD69, CD72, CD74, CD79A, CD79B, CD80, CD82, CD9, CD93, CDC42EP2, CDH11, CDH3, CDH5, CDH6, CDK14, CDKL1, CDR2L, CDX2, CDYL2, CEBPB, CEMIP, CEP112, CERCAM, CES2, CFB, CFI, CFP, CFTR, CH25H, CHCHD10, CHI3L1, CHI3L2, CHN1, CHP2, CHPF, CHRDL2, CHST10, CHST11, CHST15, CHST2, CHSY1, CIBAR2, CIITA, CIPC, CKB, CLC, CLCN2, CLCN4, CLDN1, CLDN11, CLDN2, CLEC14A, CLEC2D, CLEC4A, CLEC4D, CLEC4E, CLEC5A, CLEC7A, CLSTN3, CMBL, CMTM2, CMTM7, CNTNAP1, CNTNAP2, COL12A1, COL15A1, COL18A1, COL1A1, COL1A2, COL23A1, COL4A1, COL4A2, COL4A4, COL5A1, COL5A3, COL6A1, COL6A3, COL7A1, COL8A1, COL9A2, CORO1A, COX4I2, COXFA4L2, CPNE7, CPT1A, CPT2, CPXM1, CR1, CREB3L2, CREB5, CRMP1, CROT, CRYL1, CSF2RB, CSF3, CSF3R, CSGALNACT1, CSRP2, CST7, CSTA, CTHRC1, CTLA4, CTSH, CTSK, CTXN1, CWH43, CX3CL1, CXCL1, CXCL10, CXCL11, CXCL2, CXCL3, CXCL5, CXCL6, CXCL8, CXCL9, CXCR1, CXCR2, CYBB, CYC1, CYP2J2, CYP4F12, CYP4X1, CYP7B1, CYTH4, CYTIP, DAPP1, DDC, DEFA5, DEFA6, DENND3, DENND5A, DERL3, DISC1, DLC1, DMBT1, DNAAF1, DNAJB5, DNAJB9, DNM1, DOC2B, DOCK2, DOCK4, DPEP1, DRAM1, DSG3, DTX1, DUOX1, DUOX2, DUOXA1, DUOXA2, DUSP10, DUSP2, DUSP4, DYSF, EBF1, EBF4, ECM2, EDN3, EDNRA, EFCC1, EGFL6, EGFL7, EHD2, EHD3, ELK3, ELL2, ELOVL5, EMID1, EML3, ENDOD1, ENG, ENKUR, ENTPD1, ENTPD3, ENTPD5, EPB41L4B, EPHX2, ERBB3, ERFE, ESAM, ETFDH, ETHE1, ETS1, EVL, EXPH5, F2R, F2RL2, F3, F5, FADS1, FADS2, FAHD1, FAIM2, FAM151A, FAM162A, FAM167B, FAM20A, FAM216A, FAM219A, FAM3B, FAM78A, FAP, FCAR, FCGR2A, FCGR3A, FCHSD2, FCMR, FCN1, FCN3, FCRL1, FCRL5, FDCSP, FERMT3, FES, FEZ1, FFAR2, FGD3, FGFR3, FGR, FHL3, FIBIN, FJX1, FKBP10, FKBP14, FLNA, FLT1, FLT4, FMNL1, FMNL3, FMO3, FNDC1, FNDC3B, FNDC4, FOLH1, FOXQ1, FPR1, FPR2, FSCN1, FXYD5, FYB1, FZD5, G0S2, GAB3, GABBR1, GABRP, GALNT14, GAPT, GBP1, GBP4, GBP5, GCNT2, GDF11, GEM, GHR, GJA4, GJC1, GLIPR1, GLT1D1, GMFG, GMPR, GNA15, GNAI2, GNB5, GPA33, GPR132, GPR176, GPR4, GPR68, GPR84, GPSM3, GPX7, GRAMD1A, GRAP, GRB10, GREM1, GRHL3, GRIN3A, GRINA, GRK3, GUCA2A, GUCY1A1, GUCY1B1, GYPC, HADHA, HAPLN3, HCAR2, HCAR3, HCK, HCLS1, HDAC7, HECW2, HEG1, HELB, HEPACAM2, HEYL, HGF, HHEX, HIP1, HIVEP2, HK3, HLA-DMA, HLA-DMB, HLA-DOA, HLA-DOB, HLA-DPA1, HLA-DPB1, HLA-DQA1, HLA-DRA, HLA-F, HLX, HMGCS2, HOPX, HOXA13, HP, HRH2, HSD11B2, HSD17B11, HSD17B14, HSDL2, HSPA6, HTRA3, HVCN1, HYCC1, ICAM1, ICAM2, IDO1, IFFO1, IFITM1, IFITM2, IFITM3, IGDCC4, IGF2BP3, IGFBP5, IGFBP7, IGLL5, IKZF3, IL11, IL12RB1, IL16, IL17A, IL17REL, IL18R1, IL18RAP, IL1A, IL1B, IL1RAP, IL1RN, IL21R, IL22, IL23A, IL24, IL27RA, IL2RA, IL2RB, IL3RA, IL4I1, IL6, INHBA, INHBB, INPP5D, IQGAP2, IRAG1, IRAK2, IRAK3, IRF5, ISG20, ITGA1, ITGA11, ITGA5, ITGA7, ITGAL, ITGAM, ITGAX, ITGB2, ITLN2, ITPR1, ITPRIP, JAG2, JAK3, JAML, JCAD, KANK3, KBTBD11, KCND3, KCNE4, KCNJ10, KCNJ15, KCNJ8, KCNN3, KCP, KDR, KIAA1755, KIFC3, KIRREL1, KIT, KLF5, KLF7, KLHDC7B, KLHL29, KLHL3, KLHL5, KLHL6, KLK10, KLK11, KMO, KRABD3, KRT17, KRT6A, KRT6B, KRT7, KRT80, KYNU, L1TD1, LAMA5, LAMP3, LAPTM5, LARGE2, LAX1, LAYN, LBH, LCN2, LCP1, LCP2, LDB2, LDHD, LEF1, LGI2, LHFPL6, LILRA1, LILRA2, LILRA5, LILRA6, LILRB1, LILRB2, LILRB3, LIMD2, LIPG, LMCD1, LMO2, LOXL2, LPCAT1, LPIN1, LPL, LRP8, LRRC31, LRRC32, LRRC4, LRRK2, LRRN2, LST1, LTBP2, LTK, LYN, LYPD1, LYPD5, LYZ, MACF1, MAOA, MAP3K8, MAP4K4, MAPK11, MCAM, MCC, MCEMP1, MDFI, MEDAG, MEFV, MEOX1, MFAP2, MFSD12, MGAT4B, MGP, MMP1, MMP10, MMP25, MMP3, MMP7, MMP9, MMRN2, MNDA, MPC2, MRPL35, MSN, MTCL1, MXRA5, MYCBP2, MYEOV, MYO1A, MYO1D, MYO1F, MYO1G, MYOCD, MZB1, NAMPT, NCF1, NCF2, NCKAP1L, NCKAP5L, NCOA7, NDRG2, NECTIN3, NFATC1, NFE2, NFKB2, NFKBID, NFKBIE, NFKBIZ, NHSL1, NIBAN1, NID1, NID2, NIPAL1, NLRC4, NLRP1, NOD2, NOS2, NOS3, NOTCH3, NOTCH4, NRCAM, NRG1, NRIP2, NRROS, NUDT12, NXPE3, NXPE4, OLFM2, OLFM4, OLFML2B, OLR1, ORAI2, OSBPL1A, OSM, OSMR, P2RY14, P2RY8, P3H1, P3H3, PACS1, PADI2, PADI4, PALD1, PAPLN, PAPPA, PAQR5, PARP15, PARVB, PARVG, PCDH17, PCK2, PCNX1, PCOLCE, PDE1C, PDE4B, PDGFB, PDGFRB, PDLIM7, PDPN, PDZD2, PDZK1IP1, PEA15, PEBP1, PECR, PEX26, PF4, PFKFB3, PGGHG, PGLYRP1, PHACTR1, PHF21A, PHLDA1, PHLPP2, PHYH, PI3, PIK3AP1, PIK3CD, PIK3R3, PIM2, PIM3, PITPNC1, PKP2, PLA1A, PLA2G3, PLA2G7, PLAU, PLAUR, PLCE1, PLEK, PLEKHF1, PLEKHG6, PLEKHN1, PLEKHO1, PLEKHS1, PLN, PLXDC1, PLXNA1, PLXND1, PMEPA1, PML, PODN, PODXL, POU2AF1, POU2F2, PPARG, PPARGC1A, PPM1F, PPP1R16B, PPP1R18, PPP1R1B, PRAM1, PRDM1, PREX1, PRKCB, PRLR, PROK2, PRR15, PRRX1, PRSS1, PRSS22, PRXL2A, PRXL2C, PSMB9, PSTPIP1, PTAFR, PTGDS, PTGIR, PTGIS, PTGS2, PTP4A3, PTPN7, PTPRC, PTPRCAP, PXDN, RAB31, RAI1, RAMP3, RAPGEF3, RAPGEF4, RARB, RASAL3, RASGEF1B, RASGRF2, RASGRP3, RASGRP4, RASIP1, RASSF2, RBMS1, RBP5, RBPMS, REG1A, REG1B, REG3A, RELT, RETSAT, RFLNB, RFTN1, RGCC, RGS16, RGS18, RGS19, RGS5, RHBDF2, RHOBTB2, RHOH, RHOQ, RHOU, RILPL2, RIPOR1, RIPOR2, RIPOR3, RND1, RNF152, RNF183, RNF24, ROBO1, ROBO4, RPS6KA2, RPS6KA6, RUNX1, RUNX2, S100A12, S100A3, S100A8, S100A9, S1PR1, S1PR4, SAA1, SAA2, SACK1A, SACS, SAMD9L, SAMSN1, SASH3, SAT1, SBNO2, SCIN, SDHB, SEC14L1, SELE, SELENBP1, SELENOM, SELL, SELP, SEMA4C, SEMA4D, SEMA5B, SEMA6A, SEMA6B, SEMA7A, SERPINB3, SERPINB5, SERPINB7, SERPINB9, SERPINE1, SERPINF1, SERPINF2, SERPING1, SERPINH1, SFRP2, SGIP1, SGK2, SH2B2, SH2D3C, SH3BGRL2, SH3PXD2B, SH3RF3, SHANK3, SHC2, SHD, SHH, SIGLEC10, SIGLEC14, SIPA1, SLA, SLAMF1, SLAMF7, SLC11A1, SLC13A2, SLC16A4, SLC16A6, SLC16A9, SLC1A3, SLC22A5, SLC23A2, SLC25A29, SLC25A34, SLC25A37, SLC28A3, SLC29A1, SLC2A3, SLC2A6, SLC35G1, SLC35G2, SLC41A1, SLC4A4, SLC5A1, SLC6A19, SLC6A20, SLC6A6, SLC7A11, SLC7A5, SLC9A2, SLC9A7, SLC9B2, SLFN11, SLFN5, SMARCA1, SMIM14, SMO, SMOX, SNCAIP, SNN, SNPH, SNX10, SNX20, SOBP, SOCS3, SOD2, SOD3, SORCS2, SOX17, SOX18, SP140, SPAG4, SPARC, SPART, SPATA2, SPHK1, SPI1, SPMIP4, SPNS2, SPOCD1, SPOCK2, SPON2, SRGN, SRM, SSTR1, ST3GAL1, ST3GAL2, STAP1, STARD10, STARD9, STAT3, STC1, STEAP4, STING1, STK10, STMN3, STOM, STRA6, STS, STUM, STX11, SUCLG1, SUCLG2, SULF1, SULT1A1, SUSD3, SWAP70, SYNGAP1, SYT11, SYTL2, TAFA5, TAGAP, TAGLN, TBC1D2B, TBKBP1, TBXAS1, TCN1, TDO2, TDP2, TEAD4, TENM4, TESC, TGFB2, TGFBI, TGIF2, TGM2, THBD, THBS2, THEMIS2, THY1, TIE1, TIMP1, TLR2, TLR4, TMC6, TMC8, TMEM106A, TMEM108, TMEM132A, TMEM158, TMEM163, TMEM164, TMEM255B, TMEM273, TMEM63C, TMEM71, TMEM72, TMEM88, TMTC1, TNC, TNF, TNFAIP2, TNFAIP3, TNFAIP6, TNFAIP8, TNFRSF10C, TNFRSF11B, TNFRSF18, TNFRSF1B, TNFRSF4, TNFRSF9, TNFSF14, TNIP3, TNS1, TPK1, TPM2, TRABD2A, TRAF1, TREM1, TREML2, TRIB2, TRIM22, TRIM40, TRPM6, TRPV2, TSPAN18, TSPAN32, TTC7B, TTC9, TTYH3, TUBB6, TWIST1, TYMP, TYRP1, UBASH3B, UBD, UBE2L6, UGT1A1, UGT1A10, UGT2A3, UGT8, UNC13D, UNC5CL, UQCRC1, UQCRC2, UQCRH, VAMP5, VASH1, VAV3, VDR, VEGFA, VIL1, VNN1, VNN2, VSIG1, VSIG10, VWA1, VWF, WARS1, WAS, WDFY4, WIPF1, WNT4, WNT5A, WTIP, XK, XKR9, ZBED2, ZBP1, ZC3H12A, ZDBF2, ZEB1, ZFPM2, ZG16, ZHX2, ZNF154, ZNF267, ZNF532, ZNF91, ZYX
Column: 41467_2018_7841_MOESM4_ESM.xlsx-IEC_UC_GSEA-1125_Differentialy_expressed_genes_in_UC_IEC_that_overlapped_with_PROTECT_genes
Caption: We defined a core rectal UC gene expression signature composed of 5296 genes (Fig. **1**)  Supplementary Data 1

Paper: PMC6318335 (part 3 of 4)
